Source: Rummagene, which extracts columns of genes from supplementary tables. Genes are given as human symbols even where the study used another organism, and not in the table's order.

Genes (5): FREY1 SEC24D SPATA31H1 SUPT4H1 TXNL1
Column: v1.xml-Table_1-Gene

Genes (20): ATF7 CREB1 EHF ELF4 FOXB1 HSF1 NFATC2 NR2F2 PAX1 PAX9 PBX1 POU5F1 RELA RELB RORA RXRG SPI1 SPIC SRF TP73
Column: v1.xml-Table_2-Transcription_Factor

Paper: PMC13036755
